Gene lists read by software from the paper's tables and supplementary files (Rummagene). Names were converted to human gene symbols, whatever the organism studied; row order is not kept.

Genes (15): KLF6, ZFP36, LCT, ZEB2, PTPRC, CYTIP, VIM, FOSB, FUT6, ADPRHL1, PLXND1, PDE4D, NPNT, DUSP1, FOS
Column: 13148_2025_Article_1929.nxml-Table_3-Gene

Paper: PMC12764144
